Paper: PMC7176053
Source: Rummagene, which extracts columns of genes from supplementary tables. Genes are given as human symbols even where the study used another organism, and not in the table's order.

Column: NIHMS1577181-supplement-1.xlsx-InBios-PHAC_Well_CCA; NIHMS1577181-supplement-1.xlsx-InBios-FC_Well_CCA; NIHMS1577181-supplement-1.xlsx-InBios-MPIR_Well_CCA
Caption: the ADB-DRL. Details of Panel 1 samples and their reference results are presented in **Supplemental Table 1**
Genes (17): UBA7 C6 ACKR2 ATP5PF C7 F5 MSH5 HMX1 F8 CD80 NDUFA2 CLIC1 TWF1 GPANK1 F7 ARHGEF15 SEMA4D
